Paper: PMC6500446
Source: Rummagene, which extracts columns of genes from supplementary tables. Genes are given as human symbols even where the study used another organism, and not in the table's order.

Column: v1.xml-Table_4-TF
Genes (5): CREM SOX2 AR SPI1 MYC

Column: v1.xml-Table_4-Gene
Genes (9): EFNA5 ST3GAL1 BCL6 ZMIZ1 HES1 MEIS1 ARID5B NDRG1 RUNX1
